Paper: PMC9174176 (part 4 of 7)
Gene lists read by software from the paper's tables and supplementary files (Rummagene). Names were converted to human gene symbols, whatever the organism studied; row order is not kept.

Column: 41467_2022_30924_MOESM3_ESM.xlsx-TimeSeries-cluster-6-Unnamed_0
Caption: fluorescence dynamics through the primed-to-naive process, and subjected them to bulk RNA-seq (Supplementary Data **1**)  Supplementary Data 1
Genes (1508): AADAT, AAGAB, AASDH, AASS, ABCB6, ABCB7, ABCD3, ABCE1, ABCF1, ABHD17C, ABHD18, ABL2, ABRACL, ABRAXAS1, ABRAXAS2, ACAA2, ACP6, ACTL6A, ACTMAP, ACTR3B, ACTR8, ACVR1B, ACVR2B, ACY1, ADAT2, ADGRA3, ADGRG2, ADGRL1, ADNP2, ADO, ADSL, ADSS2, AEBP2, AFF1, AFTPH, AGFG1, AGK, AGO2, AGPS, AGTPBP1, AHCTF1, AIF1L, AKIRIN1, AKR1A1, ALDH4A1, ALDOC, ALG6, ALMS1, ALPL, ANAPC1, ANAPC10, ANAPC7, ANGEL1, ANK3, ANKRD18B, ANKRD40, ANKRD49, ANLN, ANP32E, AP1AR, APEX1, API5, APOO, APRT, APTX, AQR, ARAP3, ARFGEF3, ARG2, ARHGAP12, ARHGAP19, ARHGAP45, ARHGEF39, ARHGEF5, ARL14EP, ARL17A, ARL17B, ARL5A, ARL6IP6, ARMC10, ARMCX5-GPRASP2, ARPP19, ART5, ASB3, ASCC1, ASF1B, ASNS, ASNSD1, ATAD5, ATE1, ATF1, ATF7IP, ATG14, ATG4C, ATIC, ATP1B3, ATP2A2, ATP6V0A2, ATPAF1, ATXN7L1, AURKB, AZIN1, B3GALNT2, B3GNT7, B4GALNT3, B4GALT5, BAG4, BAG5, BAIAP2L1, BAZ1A, BAZ2A, BCAS2, BCCIP, BCL11A, BCLAF1, BEND3, BEND4, BICDL2, BICRAL, BIRC5, BKGD, BLM, BLMH, BLOC1S5, BMAL2, BMS1, BNIP3, BOD1, BORA, BRCA2, BRD3, BRD7, BRIP1, BRWD1, BTAF1, BTBD1, BTF3L4, BTRC, BUB1, BUD13, BZW1, C11orf58, C13orf42, C14orf119, C1D, C1orf115, C1orf52, C21orf91, C2orf68, C2orf69, C3orf38, C9orf72, CAB39, CABLES1, CABYR, CACUL1, CAD, CAMKMT, CAMKV, CAMSAP2, CAMSAP3, CARHSP1, CARM1, CARMIL2, CARMIL3, CARNMT1, CASC3, CASP8AP2, CBLL1, CBR4, CBS, CBX1, CCDC117, CCDC138, CCDC14, CCDC18, CCDC25, CCDC43, CCDC59, CCDC66, CCDC77, CCDC85B, CCDC86, CCDC91, CCNB2, CCNC, CCNH, CCNJ, CCNK, CCNT1, CCNT2, CCT4, CCT8, CCZ1, CCZ1B, CD46, CD55, CDC123, CDC40, CDC42SE2, CDC6, CDC7, CDCA2, CDCA4, CDCA5, CDCA7, CDCA7L, CDH1, CDK1, CDK13, CDK5RAP1, CDKAL1, CDKN2AIP, CDKN3, CDS1, CEBPZOS, CECR2, CELF1, CENPC, CENPF, CENPH, CENPI, CENPK, CENPL, CENPN, CENPV, CEP152, CEP20, CEP57, CEP57L1, CEP70, CEP78, CEP83, CFAP298, CFAP97, CFDP1, CGNL1, CHAF1A, CHAF1B, CHCHD7, CHEK2, CHMP1B, CHMP2B, CHORDC1, CHRAC1, CHST4, CIB2, CINP, CIP2A, CKAP2, CKAP2L, CKS2, CLDN10, CLDN6, CLP1, CMTM6, CMTM7, CNIH1, CNMD, CNOT10, CNOT7, CNOT9, CNTNAP3, COBL, COG2, COMMD10, COP1, COQ2, COQ5, COQ8A, CORO2A, COX15, COX7C, CPNE3, CPSF2, CPSF3, CPSF6, CPSF7, CRACR2B, CREB3L4, CRIP3, CRLF3, CRYBG1, CSDE1, CSE1L, CSNK2A1, CSNK2A2, CSTF1, CTBP2, CTCF, CTDSPL2, CTNNAL1, CTNNBL1, CTPS1, CTR9, CTSC, CUL2, CUL4A, CUL5, CWC27, CXADR, CYP2S1, CYREN, CYRIB, DARS1, DAXX, DAZAP1, DBF4, DCAF12, DCAF13, DCAF16, DCAF17, DCAF7, DCK, DCUN1D1, DDI2, DDIAS, DDX10, DDX18, DDX20, DDX24, DDX28, DDX3X, DDX3Y, DDX42, DDX46, DDX6, DEGS1, DEMA1, DENND6A, DEPDC1, DHRS11, DHX15, DHX33, DHX35, DHX36, DIAPH2, DIMT1, DIS3, DIS3L, DLG5, DLGAP5, DMAC2, DMAC2L, DNA2, DNAAF2, DNAH14, DNAJC16, DNAJC2, DNAJC8, DNMBP, DNMT3A, DNPEP, DNTTIP2, DOCK1, DONSON, DPAGT1, DPF2, DPH5, DPPA4, DPY30, DR1, DRAM2, DRC8, DSCC1, DTNB, DUS4L, DYNC1LI1, E2F6, E2F7, EAF1, EBPL, ECD, ECPAS, EEF1AKMT2, EEF1E1, EGFL7, EHMT1, EIF1AX, EIF2AK4, EIF3A, EIF3E, EIF4B, EIF4E, EIF4ENIF1, EIF5B, ELF2, ELK4, ELOVL5, ELOVL6, ELP3, ELP5, ENO1, ENOPH1, ENTR1, EP300, EPB41L4B, EPCAM, EPHX3, EPN2, EPS15, ERBB3, ERCC2, ERCC6L, ERCC8, ERH, ERI1, ERO1A, ESF1, ESRP1, EWSR1, EXOC1, EXOC5, EXOSC10, EXOSC2, EXOSC3, EXOSC5, EXOSC7, EZH2, FAAH, FAHD2A, FAM117B, FAM133B, FAM169A, FAM184A, FAM199X, FAM216A, FAN1, FANCD2, FANCI, FAR1, FBXO21, FBXO28, FBXO5, FCF1, FEM1B, FERMT1, FHIP1A, FHIP2A, FIP1L1, FKBP3, FKBP5, FMNL2, FOXA3, FOXN3, FUT8, FXYD7, G2E3, G3BP1, G3BP2, GABPA, GABPB1, GALNT3, GAN, GANC, GART, GCDH, GCFC2, GCLC, GDPD2, GEN1, GGA2, GGCT, GID8, GIGYF1, GINS4, GLMN, GLRX3, GLYR1, GMDS, GMEB1, GMFB, GMPR2, GMPS, GNA12, GNAL, GNPDA1, GPANK1, GPATCH2, GPATCH4, GPBP1, GPBP1L1, GPHRA, GPHRB, GPN1, GPR75-ASB3, GPRASP2, GPRASP3, GPRC5B, GRK3, GRTP1, GSKIP, GSTCD, GTF2A1, GTF2E1, GTF2F2, GTF3C3, GTF3C5, GTF3C6, GTPBP4, GUF1, H4C3, HACE1, HACL1, HAGHL, HAUS1, HAUS2, HAUS6, HBS1L, HDAC2, HDDC2, HEATR1, HEATR6, HELLS, HELZ, HERC5, HESX1, HIBCH, HINFP, HINT3, HJURP, HK2, HLTF, HMBS, HMGA1, HMGB2, HMGN1, HMGXB4, HNRNPA1, HNRNPA2B1, HNRNPA3, HNRNPC, HNRNPD, HNRNPDL, HNRNPH3, HNRNPK, HNRNPR, HNRNPUL1, HOMER1, HOOK1, HOOK2, HPF1, HPS4, HPS5, HSD11B2, HSD17B12, HSP90AA1, HSP90AB1, HSPA4, HTATIP2, IARS1, ICE1, ICE2, IFNGR2, IFT74, IGF2BP2, IGSF9B, IL17RB, IL4R, ILF3, IMPA2, IMPACT, ING1, ING2, INPP4A, INTS10, INTS13, INTS14, INTS2, INTS4, INTS8, IPO11, IPO5, IQGAP2, IREB2, ISCA1, IST1, ITGB3BP, IWS1, JADE3, JPH3, JPT2, KANSL3, KAT14, KAT7, KAT8, KCNG3, KCNK5, KCNQ2, KCTD2, KCTD3, KDF1, KDM1A, KDM2B, KDM3A, KDM5B, KDM6A, KDSR, KIAA0586, KIAA1671, KIAA1958, KIF11, KIF15, KIF17, KIF18A, KIF18B, KIF20B, KIF21A, KIF2A, KIF3C, KIF4A, KIFBP, KIT, KLHL12, KNOP1, KNTC1, KPNA2, KPNA3, KPNB1, KRAS, KRIT1, KRR1, KTN1, KYAT3, LAD1, LAPTM4B, LCMT1, LDHA, LDHB, LEMD3, LEO1, LFNG, LHPP, LIG3, LIN28A, LIN7C, LIN9, LINGO1, LIPT1, LMBR1, LMTK2, LNX2, LOC100996709, LOC102724159, LOC102724594, LONRF1, LPCAT1, LRBA, LRFN3, LRIG1, LRP8, LRRC37B, LRRC40, LRRCC1, LSM14A, LSM2, LSM4, LSM5, LSM6, LTA4H, LTN1, LTV1, LUC7L, LYN, LYPLAL1, MAD2L1, MAN2A1, MAP2K1, MAP3K21, MAP3K7, MAP3K9, MAP4K3, MAPKAPK5, MARS2, MARVELD3, MASTL, MAT2A, MATK, MATR3, MCCC1, MCCC2, MCM3, MCM5, MCM6, MCM7, MCM8, MCPH1, MDH1, MDN1, ME2, MED11, MED17, MED28, MED4, MEMO1, MESD, METAP1, METAP2, METTL13, METTL14, METTL15, METTL17, METTL21A, MFAP1, MGME1, MIA3, MID1IP1, MIER3, MIS18A, MIS18BP1, MITD1, MKI67, MLH1, MLLT10, MMP17, MMS19, MMS22L, MNAT1, MND1, MOB1B, MORF4L1, MPDZ, MPHOSPH6, MPP2, MRE11, MRFAP1L1, MRGBP, MRPL13, MRPL19, MRPL30, MRPL32, MRPL33, MRPL39, MRPL42, MRPL44, MRPL45, MRPL50, MRPL52, MRPS10, MRPS27, MRPS28, MRPS9, MSANTD4, MSH2, MSH6, MTA3, MTAP, MTBP, MTERF1, MTERF3, MTERF4, MTF2, MTFMT, MTFP1, MTMR10, MTMR12, MTNAP1, MTREX, MTRF1L, MTX3, MUC3A, MUTYH, MYCBP, MYCL, MYCN, MYNN, MYO10, MYO1B, MYO6, MYOZ3, MZT1, N4BP1, NAA15, NAA16, NAA25, NAA35, NACA, NAE1, NAF1, NAMPT, NAP1L1, NAP1L4, NAPB, NARS2, NASP, NAT10, NBN, NCAPD2, NCAPG, NCAPG2, NCAPH, NCBP1, NCBP3, NCK2, NCOR1, NDC1, NDC80, NDUFA5, NDUFAF2, NDUFAF6, NEDD1, NEK2, NEK4, NELFA, NEMF, NEMP1, NF1, NFE2L3, NFIL3, NFU1, NFXL1, NFYB, NGDN, NHEJ1, NHLRC2, NIF3L1, NLN, NOAZFP, NOC3L, NOL11, NONO, NPAS1, NPAT, NPIPA1, NPIPA7, NR1D2, NR1H3, NR2C2, NRF1, NSD2, NSMCE4A, NSUN7, NT5C3A, NT5DC1, NUBPL, NUDCD1, NUDCD2, NUDT12, NUDT15, NUDT21, NUDT5, NUF2, NUFIP1, NUFIP2, NUMB, NUP133, NUP160, NUP205, NUP35, NUP37, NUP54, NUS1, OARD1, OCIAD1, OFD1, OGA, OGFOD1, OIP5, OLA1, ORC2, ORC4, ORC5, OSGEPL1, OTUD3, OTUD6B, PACC1, PAICS, PAIP2B, PALB2, PALD1, PAN3, PAPOLG, PARD3, PARG, PARPBP, PAXBP1, PBX3, PCCA, PCDH1, PCID2, PCM1, PCOLCE2, PDCD10, PDCD6IP, PDIA4, PDIA6, PDK3, PDPR, PDZD8, PEBP1, PET117, PEX1, PEX19, PFDN4, PGK1, PGM2L1, PHF20, PHF3, PHF5A, PHF6, PHF8, PHIP, PIAS2, PIH1D1, PIK3C2A, PIK3CD, PIM2, PINX1, PIP4K2A, PIR, PLAAT3, PLCB3, PLEKHA8, PLEKHG6, PLEKHH1, PLGRKT, PLIN2, PLK4, PMS1, PMS2, PNN, PNPLA4, PNRC2, POC1B, POFUT3, POLA1, POLB, POLD3, POLE, POLG2, POLR1B, POLR1D, POLR1E, POLR1H, POLR2B, POLR2D, POLR2K, POLR2M, POLR3F, POU2F1, POU5F1, PPA2, PPAT, PPFIA3, PPIG, PPIH, PPIL1, PPIL3, PPIL4, PPM1B, PPM1N, PPP1CB, PPP1CC, PPP1R26, PPP1R3B, PPP2R2D, PPP2R3C, PPP2R5E, PPP4R2, PPP6R3, PRDM14, PRIM1, PRIM2, PRKCD, PRKCI, PRKCZ, PRKDC, PRKX, PRMT1, PROSER1, PRP4K, PRPF38A, PRPF38B, PRPF39, PRPF40A, PRPS2, PRPSAP2, PRR11, PRR14L, PRRC2C, PRSS16, PSAT1, PSMA1, PSMA3, PSMA4, PSMB1, PSMC6, PSMD5, PSMD6, PSMD7, PSMG2, PSMG4, PSPH, PTAR1, PTMA, PTPN11, PTPN12, PTPN9, PTPRK, PTTG1, PUM1, PUM2, PUS3, PUS7, PUS7L, PWWP2A, PYCARD, PYCR2, QPCT, RAB11FIP2, RAB12, RAB25, RAB38, RAB39A, RAB3IP, RAB4A, RAB9A, RAD18, RAD21, RAD23B, RAD54B, RALA, RALGPS1, RALGPS2, RAN, RASA2, RASSF3, RB1CC1, RBBP6, RBBP7, RBIS, RBM12, RBM12B, RBM25, RBM26, RBM33, RBM34, RBM41, RBM6, RBM7, RBMX, RBPJ, RBPMS2, RCC2, RCHY1, RCL1, RCN2, RCOR1, RDH11, REPS1, RFC1, RFT1, RGPD5, RGPD6, RHBDF2, RIC3, RICTOR, RIDA, RIOK1, RIOK2, RIOX1, RIPK2, RLF, RLIG1, RMI1, RMND5A, RNF130, RNF138, RNF141, RNF157, RNF2, RNF8, RNFT2, RNGTT, RNMT, RNPC3, RRAS2, RRM1, RRM2B, RRP15, RRP1B, RSBN1L, RSKR, RSL24D1, RTTN, RUMY1, RUMY2, RUMY3, RUMY4, RUVBL2, RYBP, SAAL1, SAE1, SALL4, SAP130, SARNP, SARS2, SART3, SASS6, SCAF4, SCAF8, SCML2, SCRN1, SDAD1, SDHAF3, SECISBP2, SELENON, SEMA3E, SEMA4D, SEMA6C, SERAC1, SERBP1, SET, SETD3, SETD6, SF3A3, SFPQ, SFR1, SFT2D1, SFXN5, SGO1, SH3BGRL2, SH3BP4, SHPRH, SIKE1, SIN3A, SINHCAF, SIRT1, SIX4, SKA1, SKIL, SLC11A2, SLC15A4, SLC17A9, SLC1A5, SLC20A1, SLC25A15, SLC25A26, SLC25A36, SLC25A37, SLC31A1, SLC33A2, SLC35A3, SLC39A1, SLC39A10, SLC39A14, SLC43A1, SLC44A1, SLC45A3, SLC71A1, SLC7A6OS, SLF1, SLTM, SMAD5, SMARCA4, SMARCA5, SMARCC1, SMC1A, SMC6, SMIM15, SMIM40, SMNDC1, SMU1, SMURF1, SMYD4, SMYD5, SNRNP200, SNRNP40, SNRNP48, SNRPA, SNRPA1, SNRPB2, SNRPE, SNRPF, SNX10, SNX16, SNX25, SOCS5, SORBS1, SOS1, SOX13, SOX2, SOX4, SP4, SPAST, SPATS2, SPC25, SPINDOC, SPRED2, SPRING1, SRBD1, SRP72, SRPK1, SRRM1, SRSF10, SRSF3, SS18L1, SSB, SSRP1, ST7L, STARD7, STAU1, STAU2, STK33, STK38L, STK39, STK4, STRADB, STRBP, STRN, STRN3, STX3, STXBP3, SUCLG2, SUCO, SUDS3, SUGT1, SUMO1, SUMO2, SUOX, SUPT16H, SWAP70, SYPL1, SYT7, TAB3, TACC3, TADA1, TAF1, TAF11, TAF15, TAF1A, TAF2, TAF4, TAF5, TAF8, TAOK1, TARDBP, TARS1, TASOR2, TBC1D15, TBC1D22B, TBC1D31, TBC1D7, TBC1D7-LOC100130357, TBC1D8, TBCC, TC2N, TCERG1, TCF20, TDP1, TDP2, TERT, TESMIN, TFAP4, TFB1M, TFCP2, TGIF1, THAP1, THAP12, THAP9, THOC6, THOC7, THUMPD1, THUMPD3, TIMELESS, TIPIN, TKT, TLCD1, TLK2, TM9SF3, TMA16, TMCO6, TMEM126B, TMEM135, TMEM140, TMEM143, TMEM18, TMEM181, TMEM184C, TMEM201, TMEM223, TMEM254, TMEM33, TMEM54, TMEM87B, TMEM97, TMTC4, TMX1, TNPO1, TNPO3, TOMM5, TONSL, TOP1, TOP2A, TOPORS, TPP2, TPR, TPX2, TRAF2, TRAF7, TRAIP, TRAPPC6B, TRAPPC8, TRIM13, TRIM33, TRIM37, TRIM39, TRIM65, TRIM71, TRIT1, TRMT1, TRMT11, TRMT13, TRMT1L, TRMT61B, TRNT1, TRUB1, TSLIG2, TSLIG3B, TSNARE1, TSNAX, TSR1, TSTD1, TSTD2, TTC19, TTC21B, TTC32, TTC4, TTF2, TTI1, TTK, TTLL12, TUBE1, TUBGCP4, TUT7, TWNK, TXLNG, TXNDC9, TXNL1, TYW3, TYW5, U2AF1, UBA2, UBA6, UBE2G1, UBE2G2, UBE2I, UBE2V2, UBE3D, UBN2, UBR7, UBXN2B, UCHL3, UFL1, UGGT1, UGP2, UNG, UPF3A, UQCC6, URB2, URI1, USF1, USP14, USP25, USP32, USP33, USP37, USP42, USP45, USP54, USP7, USP8, UST, UTP18, UTP20, UTP23, UTP3, VCPKMT, VPS33A, VPS35L, VPS52, VPS72, VRK1, VTA1, WAC, WASHC4, WBP4, WDR3, WDR43, WDR45B, WDR59, WDR75, WDR89, WEE1, WNK3, WRN, WSB1, WWC2, WWP1, XPO1, XPO5, XPOT, XRCC2, XRCC5, XRN2, YARS2, YEATS2, YES1, YWHAE, ZBTB14, ZBTB2, ZBTB24, ZBTB39, ZBTB44, ZC3H13, ZC3H14, ZC3H15, ZC3H18, ZCCHC4, ZCCHC7, ZCRB1, ZDHHC11, ZDHHC20, ZFAND6, ZFP64, ZFYVE16, ZFYVE21, ZKSCAN5, ZMYM4, ZMYM6, ZMYND8, ZNF12, ZNF121, ZNF141, ZNF143, ZNF160, ZNF195, ZNF236, ZNF253, ZNF254, ZNF260, ZNF267, ZNF277, ZNF3, ZNF317, ZNF329, ZNF331, ZNF33A, ZNF397, ZNF398, ZNF431, ZNF451, ZNF483, ZNF496, ZNF507, ZNF514, ZNF518A, ZNF525, ZNF529, ZNF551, ZNF560, ZNF567, ZNF577, ZNF589, ZNF605, ZNF608, ZNF616, ZNF623, ZNF638, ZNF66, ZNF669, ZNF678, ZNF689, ZNF708, ZNF718, ZNF721, ZNF749, ZNF761, ZNF765-ZNF761, ZNF766, ZNF770, ZNF776, ZNF813, ZNF814, ZNF816, ZNF830, ZNF836, ZNF84, ZNF845, ZNF852, ZNF92, ZNF93, ZNG1B, ZNG1E, ZNG1F, ZNHIT3, ZNRF2, ZPR1, ZRANB1, ZSCAN10, ZSCAN21, ZSCAN32, ZUP1, ZW10, ZWILCH, ZWINT, ZYG11B, ZZZ3

Column: 41467_2022_30924_MOESM6_ESM.xlsx-CO5-SYMBOL
Caption: transposase-accessible chromatin sequencing (ATAC-seq) of the intermediates according to their fluorescence dynamics (Supplementary Data 3–**4**)  Supplementary Data 4
Genes (1638): AADAC, ABCA1, ABCA4, ABCC1, ABCC12, ABCC3, ABCG2, ABI3BP, ABLIM2, ABLIM3, ACAD9, ACKR3, ACSF3, ACSL3, ACSL4, ACTB, ACTL7B, ACTN1, ACTN4, ACTR8, ACTRT1, ADAM18, ADAM19, ADAMTS12, ADAMTS18, ADAMTS3, ADAMTS9, ADAMTSL4, ADAP1, ADD3, ADGRA2, ADGRB2, ADGRB3, ADGRF1, ADGRL2, ADGRL4, ADGRV1, ADIPOQ, ADORA1, ADRA2A, ADRB2, ADTRP, AFAP1, AFAP1L1, AFAP1L2, AFF1, AGBL1, AGK, AGPAT4, AGTRAP, AHNAK, AHRR, AHSG, AICDA, AIM2, AKAP7, AKNA, ALCAM, ALDH1A1, ALDH1A2, ALDH7A1, ALG10B, ALG14, ALPG, ALPK2, AMOT, ANGPT1, ANKH, ANKRD1, ANKRD11, ANKRD27, ANKRD33, ANKRD33B, ANKRD55, ANO2, ANXA2, ANXA6, AOAH, AOX1, AP3M2, APAF1, APBA2, APLN, APLNR, APP, ARAP1, ARAP3, ARB2A, ARFIP2, ARHGAP10, ARHGAP12, ARHGAP22, ARHGAP23, ARHGAP24, ARHGAP26, ARHGAP28, ARHGAP32, ARHGAP4, ARHGAP42, ARHGEF10L, ARHGEF16, ARHGEF26, ARHGEF4, ARID1B, ARID3B, ARK2C, ARK2N, ARL15, ARL6IP6, ARMC3, ARPC1B, ARRB1, ARSG, ARSI, ART4, ASAP1, ASAP2, ASMT, ASTN2, ATF7IP, ATG9B, ATOSA, ATP10B, ATP1A4, ATP2B1, ATP2B3, ATP6V0A4, ATP6V0D1, ATP6V1C2, ATP6V1G3, ATP8B1, ATPSCKMT, AUTS2, AXIN2, B3GALNT1, B3GAT2, B4GALNT3, BARX2, BASP1, BATF3, BBX, BCAR1, BCAR3, BCAS3, BCL2, BCL6, BCOR, BEAN1, BEST3, BET1, BFSP2, BGN, BICD2, BICRA, BIK, BIN1, BLCAP, BLM, BLNK, BMF, BMP2, BMP4, BMP7, BMPER, BNC2, BOC, BPIFA2, BRI3, C1QTNF3, C1S, C1orf105, C1orf198, C3orf52, C5, C5orf47, C5orf58, CA1, CA4, CA8, CAAP1, CABP7, CACHD1, CACNA1C, CALD1, CALM2, CAMK2A, CAMK2B, CAMK2G, CAMKK2, CAMTA1, CAP2, CARD10, CASTOR2, CAVIN2, CBLB, CCBE1, CCDC170, CCDC177, CCDC192, CCDC32, CCDC42, CCDC50, CCDC57, CCDC71L, CCDC80, CCDC85C, CCDC88C, CCNE1, CCNG2, CCNJL, CCNL1, CCNQ, CCR7, CCSER1, CD109, CD180, CD36, CD4, CD40LG, CD47, CD6, CD86, CD8B2, CD9, CD96, CD99, CDC42EP4, CDC7, CDCA7L, CDH10, CDH11, CDH17, CDH2, CDH20, CDH23, CDH3, CDH4, CDH5, CDH6, CDH8, CDH9, CDK1, CDK14, CDK15, CDK18, CDK6, CDKL1, CDKL4, CDX1, CDYL, CEBPA, CELF4, CELSR1, CEP120, CEP162, CERCAM, CFAP206, CGGBP1, CHAT, CHCHD6, CHD1, CHD4, CHD6, CHMP6, CHN1, CHN2, CHRDL1, CHRM5, CHSY3, CIMAP3, CKMT2, CLDN23, CLDND1, CLEC16A, CLEC1A, CLEC3A, CLEC4D, CLIC5, CLINT1, CLIP1, CLIP3, CLMP, CLNK, CLPB, CLSTN2, CLTB, CLU, CLYBL, CMIP, CMKLR1, CMTM7, CNKSR3, CNOT12, CNOT6L, CNTN1, CNTN3, CNTN4, CNTN6, CNTNAP2, CNTNAP5, COBL, COL13A1, COL18A1, COL22A1, COL23A1, COL26A1, COL27A1, COL2A1, COL4A6, COL6A6, COLGALT2, COMMD9, COP1, COPZ2, CORO1C, CORO2B, COX11, COX16, COX4I1, CPA5, CPA6, CPB1, CPE, CPEB3, CPEB4, CPLX2, CPNE4, CPSF4, CPZ, CR1L, CRACR2A, CRADD, CREBL2, CRISPLD1, CRTC1, CRYBG2, CSF1R, CSMD3, CSNK1A1, CSNK1G3, CSRNP3, CSRP1, CSTPP1, CTDSPL, CTNNA1, CTNNA2, CTNNA3, CTNNB1, CTNNBIP1, CTNNBL1, CTNND2, CTSO, CUEDC1, CUX1, CWC22, CXXC5, CYB5B, CYFIP2, CYP26B1, CYP2C8, CYRIA, CYSTM1, D2HGDH, DAAM2, DAB2, DAOA, DAP, DBN1, DBP, DCANP1, DCBLD2, DCC, DDHD1, DDR2, DDX18, DELE1, DENND1B, DENND2B, DEPTOR, DERA, DGKG, DGLUCY, DHFR2, DHRS11, DIAPH1, DIAPH3, DIPK1C, DIPK2A, DIS3L2, DKK2, DLC1, DLGAP1, DLX5, DMRT3, DMRTB1, DNAH11, DNAH5, DNAJC15, DNM3, DOCK10, DOCK2, DOCK9, DOP1B, DPPA2, DPT, DPYSL3, DRAM1, DRC9, DSC1, DSCAML1, DSEL, DSG1, DTNA, DTNBP1, DUSP10, DUSP5, DVL3, DYNC1I1, DYNC1LI2, DZIP1L, EDIL3, EDN1, EDN3, EED, EEIG1, EEPD1, EFNA1, EFNA5, EFNB2, EGFLAM, EGLN1, EGLN3, EGR1, EGR2, EHD4, EIF2AK1, EIF4E1B, EIF4EBP1, ELAVL2, ELF3, ELF4, ELL2, ELN, EML4, EMP1, EN2, ENAH, ENC1, ENKUR, ENOX1, ENPP6, ENTPD4, EPB41, EPB41L2, EPB41L4A, EPHA3, EPHA7, EPHB1, EPHB3, EPHX1, EPS8L3, ERBB4, ERC1, ERG, ERICH1, ERLIN2, ESRRB, ESRRG, ETDC, ETF1, ETV1, ETV3, ETV3L, ETV4, ETV6, EVA1A, EVA1C, EXT1, EXT2, EYA2, F12, F2RL1, F3, FABP6, FAM107B, FAM124B, FAM13B, FAM178B, FAM180A, FAM193B, FAM3C, FAM50B, FAM76B, FANCF, FARP1, FASLG, FAT1, FAT2, FBLIM1, FBLN2, FBXL14, FBXL17, FBXO15, FBXO7, FEM1C, FEZ1, FGD6, FGF1, FGF12, FGF14, FGF18, FGF2, FGF8, FGFBP3, FGFR1, FGFR2, FGFR3, FHAD1, FLNB, FLRT1, FLRT2, FLRT3, FMN1, FNIP1, FOXI1, FOXJ2, FOXK1, FOXK2, FOXN3, FOXO6, FOXP2, FREM1, FRMD1, FRMD3, FRMD4A, FRMD4B, FRMD7, FRMPD3, FRS2, FRS3, FRY, FSCB, FSHR, FSTL1, FSTL4, FTMT, FUNDC2, FYB1, FZD2, FZD5, GAB1, GABARAPL1, GABRB2, GABRB3, GADD45A, GADD45B, GALNT10, GALNT2, GAP43, GAREM1, GASK1B, GATAD2A, GBA3, GBP2, GFRA3, GFRAL, GHR, GHRHR, GJB5, GLI2, GM2A, GMDS, GNA12, GNAO1, GNAQ, GNG4, GNPDA1, GOLIM4, GOT2, GPA33, GPAM, GPC4, GPI, GPR149, GPR19, GPR26, GPR39, GPR75-ASB3, GPR82, GPSM1, GPT2, GRAMD2A, GRAMD2B, GRB2, GREB1L, GRHL2, GRIA1, GRIA3, GRID1, GRIK4, GRIN2B, GRIN3A, GRK6, GRK7, GRM4, GRM8, GSE1, GSG1, GSTK1, GSTM4, GUCY1A1, GUCY2F, GULP1, GXYLT1, GXYLT2, GYG1, GYPA, H6PD, HACE1, HAND1, HAPLN1, HAS2, HAUS7, HCRTR2, HDAC11, HDAC7, HEBP1, HEG1, HES1, HEY1, HEYL, HHAT, HHIP, HHLA2, HIF1A, HINT1, HIPK3, HIVEP2, HK2, HLA-DRB1, HM13, HMGA2, HMGB3, HMGCS1, HMX1, HNRNPF, HOXA1, HPD, HPS1, HRH2, HS1BP3, HS6ST1, HS6ST2, HSBP1L1, HSPB1, HSPB3, HSPG2, HSPH1, HUNK, HYAL2, ICE1, IDH2, IDS, IER5, IFFO2, IFNG, IFT122, IGDCC3, IGF1R, IGF2R, IGFBP3, IGFL3, IGSF5, IGSF9, IKZF2, IL17B, IL1RAPL2, IL20RB, IL6ST, IMPA2, INAFM2, INO80C, INPP4B, INSYN2B, IP6K2, IP6K3, IQCJ-SCHIP1, IQGAP2, IQSEC1, IRF1, IRS1, ISL1, ITGA1, ITGA6, ITGA9, ITGB1, ITGB3, ITGB5, ITIH2, ITIH6, ITM2C, ITPKB, ITPR1, ITPRIP, JADE2, JCAD, JPH2, KALRN, KANK4, KAZN, KCNAB1, KCNC4, KCNE2, KCNH7, KCNIP1, KCNIP3, KCNJ15, KCNK5, KCNK9, KCNMA1, KCNQ4, KCNU1, KCNV2, KCTD16, KCTD3, KDM7A, KDR, KHDRBS3, KIAA0513, KIAA1191, KIAA1217, KIAA1614, KIAA1671, KIF13B, KIF16B, KIF26B, KIF2A, KIF4B, KIFC3, KIRREL1, KIT, KLF12, KLF5, KLF6, KLF7, KLHL29, KLRG2, KRT1, KRT8, KRT80, KRT84, KRTAP5-6, KY, KYAT1, L1CAM, LAMB1, LARP1, LASP1, LCLAT1, LCORL, LCP2, LDHB, LDLRAD1, LEPR, LGI1, LGR4, LHFPL2, LHPP, LIFR, LIMCH1, LMNB1, LMX1B, LNX1, LOC102725191, LOXL1, LOXL2, LPAR5, LPCAT1, LPCAT2, LPP, LRATD2, LRBA, LRMDA, LRP1B, LRP5, LRP6, LRRC1, LRRC10B, LRRC3B, LRRC7, LRRC70, LRRTM1, LSAMP, LSM3, LTBP2, LTO1, LY86, LYPD6, LYST, LYZL1, MAF, MAFK, MAGEF1, MAGEL2, MAGI2, MAGOHB, MAL, MALRD1, MAML1, MAML2, MAN1C1, MAN2A1, MANEA, MANSC1, MAP1B, MAP2K3, MAP3K6, MAP3K7, MAP3K8, MAPK10, MAPK12, MAPK9, MARCHF1, MARK1, MARS1, MAST4, MB21D2, MBD2, MBNL1, MBNL3, MC2R, MCC, MCF2L2, MCHR1, MCTS1, MCUR1, MDFI, MEAK7, MED12L, MED13L, MED30, MEF2C, MEGF10, MEIS1, MEOX1, METTL24, METTL2B, MEX3C, MFAP2, MFAP3, MFAP5, MGAT1, MGAT3, MGST1, MICAL3, MID1, MIDEAS, MINAR2, MINDY4, MLLT3, MME, MMP11, MMP20, MMP28, MORC4, MPPED2, MPRIP, MRO, MRPL33, MRPS31, MSANTD3, MSR1, MSX2, MTBP, MTCL1, MTHFD1, MTHFD1L, MTM1, MTMR1, MTMR12, MTMR7, MTURN, MTUS1, MTUS2, MUC20, MUC4, MUSTN1, MVK, MXRA7, MXRA8, MYEOV, MYH15, MYH9, MYL10, MYLK, MYLK3, MYLK4, MYO1B, MYOF, MYT1L, MYZAP, MZT1, N4BP3, NAA20, NAB1, NANOS1, NAV1, NAV2, NCALD, NCAN, NCAPD2, NCK2, NCOA2, NCOR2, NDFIP1, NDST1, NEBL, NECTIN3, NEDD1, NEDD9, NEIL3, NEK6, NEK7, NELL1, NEURL1, NEUROD1, NEUROD6, NEUROG1, NFATC2, NFIA, NFIL3, NFIX, NFKB1, NFKBIA, NHSL1, NIBAN2, NINJ2, NIPAL3, NLGN1, NMBR, NMNAT2, NMNAT3, NNMT, NNT, NOG, NOP16, NOVA1, NOX4, NPHP4, NPIPB2, NR2F2, NR6A1, NRARP, NRCAM, NRG2, NRG3, NRIP1, NRP1, NRP2, NSG2, NT5DC2, NTF3, NTPCR, NTRK1, NTRK3, NUAK1, NUAK2, NUDT12, NUFIP1, NXF3, NXN, NYAP2, ODF2L, OGFR, OLAH, OLFM3, OLFM4, OLIG1, OPTC, OR1M1, OR2V1, OR5AS1, OR5K4, OSBPL11, OSBPL8, OSTF1, OTOR, OTOS, P2RX4, P2RY1, P2RY14, P3H2, P4HA2, PABPC3, PALLD, PALM2AKAP2, PANK3, PAPPA, PAPPA2, PAPSS1, PARD3B, PARD6B, PARP11, PARP16, PAX1, PBLD, PCDH1, PCDH15, PCDH17, PCDH19, PCDHA6, PCDHB8, PCDHGC5, PCNX2, PCOLCE2, PCSK2, PCSK6, PCTP, PDE2A, PDE4D, PDE6A, PDE9A, PDGFA, PDGFB, PDGFC, PDGFRB, PDP1, PDP2, PDZD2, PDZD8, PDZRN3, PEAR1, PEG3, PEMT, PFDN4, PFKFB4, PGAP6, PGF, PHACTR2, PHC2, PHF14, PHLDA1, PHLDB1, PHTF2, PHYKPL, PID1, PIK3C2B, PIK3C3, PIK3CA, PIK3CB, PIK3R1, PIM1, PIPOX, PIWIL4, PKD1L1, PKDCC, PKP1, PLA2G4E, PLA2G4F, PLAAT1, PLB1, PLBD1, PLCB1, PLCB4, PLCD4, PLD1, PLEKHA7, PLEKHG1, PLEKHG3, PLEKHG4B, PLEKHG5, PLEKHG6, PLEKHM2, PLK2, PLPP4, PLPP6, PLSCR2, PLXDC2, PLXNA1, PLXNA2, PLXND1, PMP22, PMVK, PNCK, PODXL, POLA2, POLR3A, POMGNT1, PON2, POU5F1, POU6F2, PPARGC1B, PPFIBP2, PPM1L, PPP1R17, PPP1R2, PPP1R21, PPP1R2B, PPP1R36, PPP2R1B, PPP2R2B, PRAG1, PRDM11, PRDM16, PRELID2, PRELP, PREX1, PRKCE, PRKD1, PRKG1, PRKN, PRND, PROK1, PROM2, PROS1, PRR16, PRR20E, PRRC2C, PRSS12, PRSS23, PRSS35, PRTG, PSAP, PSD3, PSG7, PSMA6, PTCD1, PTCD3, PTCH1, PTGS2, PTK2B, PTP4A1, PTP4A2, PTPA, PTPRD, PTPRE, PTPRO, PUM2, PXDN, PXN, QKI, RAB11FIP2, RAB31, RAD23B, RAD50, RAI1, RAI14, RALGAPA2, RALYL, RANBP3L, RAP1GAP2, RAP2B, RAP2C, RAPGEF2, RAPGEF3, RAPGEF4, RAPGEF5, RARB, RARS1, RASA3, RASGEF1B, RASL11B, RASSF4, RBFOX1, RBM20, RBM41, RBM8A, RCAN2, RCOR3, RCSD1, REEP1, REEP2, REEP3, RELL1, RERE, RERG, RESP18, RFC3, RFPL4B, RFX3, RGMA, RGS6, RHBDD1, RHEB, RHOB, RHOBTB2, RHOJ, RHOU, RIMKLB, RIN2, RIN3, RIOK2, RIPOR2, RIT2, RMI2, RMND1, RMND5B, RNF152, RNF223, RNF43, ROBO1, ROBO2, ROR2, RSPO2, RSPRY1, RTL9, RUBCN, RUNX1, RUSC2, RUVBL1, RYBP, RYR3, SACK1B, SAE1, SALL4, SAMD4A, SAP30L, SASH1, SATB1, SAV1, SCAND3, SCAPER, SCARB1, SCFD2, SCGB3A2, SCHIP1, SCLY, SCML4, SCN5A, SCNN1B, SCUBE3, SDC2, SEC61G, SEL1L3, SEMA3C, SEMA4B, SEMA4C, SEMA5A, SEMA5B, SEMA6A, SENP5, SEPTIN6, SERINC5, SERP2, SERPINB1, SERTAD2, SESTD1, SETBP1, SETD7, SFRP1, SFRP4, SFXN5, SGCA, SGCD, SGCE, SGMS2, SH2D1A, SH3BP4, SH3BP5, SH3GL3, SH3GLB1, SH3PXD2A, SH3TC2, SHB, SHISA2, SHISA9, SHLD1, SHQ1, SHROOM3, SIAH2, SIL1, SIPA1L2, SKI, SKP2, SLA, SLC10A2, SLC12A2, SLC12A8, SLC13A4, SLC15A2, SLC15A5, SLC16A9, SLC19A3, SLC1A7, SLC20A2, SLC22A2, SLC22A23, SLC22A5, SLC23A2, SLC24A5, SLC25A13, SLC25A36, SLC25A48, SLC25A51, SLC28A1, SLC2A12, SLC30A8, SLC45A2, SLC45A3, SLC4A7, SLC5A10, SLC6A17, SLC6A19, SLC7A11, SLC7A2, SLC7A6, SLCO3A1, SLIT3, SLN, SLURP1, SLX4IP, SLX9, SMAD3, SMAD4, SMARCA2, SMCO4, SMOC2, SMPDL3A, SMURF1, SMYD2, SNCA, SND1, SNRPN, SNTG1, SNX18, SNX24, SNX8, SOBP, SORCS2, SORL1, SORT1, SOWAHC, SOX17, SOX3, SOX5, SOX6, SP3, SP6, SPACA6, SPANXN1, SPARC, SPATA13, SPATA9, SPATS1, SPATS2L, SPEF2, SPINK2, SPMIP3, SPOCK1, SPP1, SPP2, SPRED1, SPRY1, SPRY4, SPSB1, SPSB4, SPTLC3, SQOR, SRGAP2, SRPRB, SRSF4, SRSF5, SS18, SSBP3, SSH1, SSPN, SSU72, ST14, ST6GAL1, ST7L, STARD4, STAT6, STC1, STC2, STIM1, STING1, STK10, STK11, STK26, STK31, STK39, STMN2, STON1, STON1-GTF2A1L, STPG3, STX1A, STX8, SUGCT, SULF1, SULF2, SULT1C4, SUPT3H, SV2C, SYBU, SYDE2, SYNE3, SYNPO, SYNPO2, SYT10, SYT16, SYT17, SYT4, SYT9, TAB3, TAF3, TAFA1, TAFA4, TANC1, TARS1, TAS2R40, TAS2R41, TBC1D1, TBC1D3B, TBC1D5, TBC1D7, TBCA, TBX3, TCF7L1, TCF7L2, TCOF1, TEAD1, TEAD4, TEK, TENM2, TENM3, TENM4, TET2, TET3, TEX13A, TEX52, TFAM, TFAP2C, TFB1M, TFCP2L1, TFDP3, TFEB, TFEC, TFRC, TGFBI, TGM2, TGM6, THAP12, THNSL2, THOC1, THPO, THRB, THY1, TIAM2, TIFAB, TIMM21, TKT, TLE1, TLE3, TLL1, TLN2, TLR3, TM4SF4, TMC1, TMCC3, TMEM108, TMEM109, TMEM120A, TMEM120B, TMEM131, TMEM141, TMEM143, TMEM170B, TMEM200A, TMEM212, TMEM232, TMEM255A, TMEM268, TMEM45A, TMEM98, TMPRSS4, TMTC1, TMTC2, TMTC4, TNFAIP3, TNFAIP8, TNFSF15, TNIK, TNIP3, TNNC1, TNS1, TNS3, TOM1L2, TP63, TPD52L1, TPM1, TPR, TPRG1, TRABD2A, TRAM1L1, TRDN, TRIB2, TRIM29, TRIM32, TRIM44, TRIM55, TRIM56, TRIO, TRIOBP, TRIP4, TRMO, TRMT11, TRMT9B, TRPC6, TRPM1, TRPM6, TRPS1, TSLIG3B, TSN, TSNARE1, TSPAN11, TSPAN17, TSPAN18, TSPAN9, TSPOAP1, TSPYL5, TSSK1B, TTC28, TTC3, TTC7A, TUSC3, TUT7, TWIST2, TXN, UBASH3B, UBE2E2, UBE2G2, UBE4B, UBL3, UBTD2, UCK2, UGT8, UIMC1, UNC5A, UNC5C, UNC93A, UPB1, UPK2, UPP1, USP12, USP25, UXS1, VAC14, VAMP7, VAPA, VBP1, VDAC1, VDAC2, VDR, VEPH1, VEZF1, VGLL3, VIT, VMP1, VRK2, VWC2, WARS2, WASF2, WDR11, WDR64, WDR75, WFS1, WLS, WNT5B, WNT7A, WNT9B, WWC1, WWOX, WWTR1, XCL1, XKR4, XPA, XRCC5, XXYLT1, YAF2, YBX3, YTHDC2, ZBBX, ZBED1, ZBTB18, ZBTB20, ZBTB38, ZBTB40, ZBTB7C, ZC3H12C, ZCCHC24, ZDHHC11, ZDHHC11B, ZDHHC7, ZEB2, ZFHX3, ZFHX4, ZFP42, ZFP62, ZFPM2, ZIC4, ZMIZ1, ZMIZ2, ZMYM4, ZMYND8, ZNF185, ZNF248, ZNF253, ZNF341, ZNF358, ZNF366, ZNF385D, ZNF440, ZNF441, ZNF444, ZNF454, ZNF462, ZNF471, ZNF518B, ZNF532, ZNF558, ZNF565, ZNF585B, ZNF592, ZNF608, ZNF621, ZNF704, ZNF706, ZNF713, ZNF736, ZNF75D, ZNF787, ZNF831, ZNF853, ZNF878, ZNF90, ZNF92, ZNRF3, ZSWIM6

Column: 41467_2022_30924_MOESM6_ESM.xlsx-OC1-SYMBOL
Caption: transposase-accessible chromatin sequencing (ATAC-seq) of the intermediates according to their fluorescence dynamics (Supplementary Data 3–**4**)  Supplementary Data 4
Genes (354): ABCC8, ADCY2, ADD2, ADGRB3, ADGRV1, ADRA2A, ADRA2C, AGAP1, AKAP19, ANAPC10, ANGPT1, ANKMY2, ANKS1A, ANKS1B, ANO3, ANO4, AP5M1, ARAP2, ARB2A, ARHGAP10, ARHGAP15, ASIC2, ASIC4, ATG12, ATG5, ATL2, ATP1A4, ATP2B2, ATP2B3, BAHCC1, BCAN, BCAR3, BMAL1, BMPR1B, BRINP3, BTF3L4, BTG2, BUD13, C16orf89, C1orf141, C4orf46, C5orf58, C5orf63, C6orf141, CACHD1, CACNB3, CADPS, CAST, CATSPER3, CCNL1, CD24, CD82, CDH12, CDH22, CDH23, CDH7, CDK5RAP3, CEP112, CFAP299, CLVS1, CLYBL, CMIP, CNTN5, CNTNAP2, COL11A1, COL22A1, COL5A2, COX18, COX7C, CROCC, CSMD1, CSNK1G3, CSRNP3, CTNNA1, CTNNBIP1, CTSO, CUEDC1, CYYR1, D2HGDH, DACH1, DAOA, DBX1, DCC, DCDC2C, DCHS2, DCLK2, DDR1, DEFA5, DHRS12, DIAPH3, DIDO1, DLC1, DLEC1, DLG5, DNAH11, DNAH2, DNAH9, DNM1L, DRAXIN, DRD2, DTHD1, DTL, EFNA5, EFNB1, EGLN3, EHBP1L1, ELFN1, EML1, EPB41L1, EPHA2, EPHA3, EPHB1, EPHB3, EPOP, ESM1, EXTL1, EYA1, F10, FAM120B, FAM131C, FAM135A, FAM170A, FAM171B, FAM181B, FAT1, FAT4, FBXL14, FBXW11, FEZ1, FHOD3, FKBP1B, FLYWCH2, FMN1, FNDC3B, FOLH1, FOXI3, FOXP2, FRAS1, FRMD4A, FRRS1L, FSTL1, FXYD3, FZD9, GABRG2, GAP43, GATA3, GEM, GLDN, GLI2, GLRA1, GLRB, GLYATL1, GPAM, GPHN, GPR149, GPR156, GPRC5C, GRIK2, GRIK3, GRIN2B, GSE1, GUCY1A2, H6PD, HCN1, HGF, ID4, IFNGR1, IGF2, IGFBP2, INKA2, IPO13, IQUB, ISL1, KCNB2, KCNF1, KCNH7, KCNIP1, KCNMA1, KCNN2, KCNU1, KCTD8, KIAA2012, KIF2B, KIF4B, KLHL29, KNCN, KSR2, LAYN, LCTL, LEMD2, LGALSL, LIMS1, LINGO1, LIX1, LMOD3, LNPK, LRRC15, LUZP2, MAP3K7, MARCKS, MBL2, MCF2L, MECOM, MLLT3, MRAP2, MRPS28, MS4A4A, MSX2, MYF5, MYO10, MYO18A, NCK2, NDFIP1, NECTIN3, NEDD9, NELL1, NFIB, NHLH1, NKAIN2, NKPD1, NPAS3, NR2F1, NRBP2, NRXN1, NRXN2, NRXN3, NTRK2, NXN, OR5AR1, P3H2, PANX1, PAPLN, PAPPA2, PAX3, PCDH1, PCDH9, PCOLCE2, PDPN, PHLDA1, PKNOX2, PLA2G4F, PLEKHA6, PLK3, PLPP2, PLXNA2, POU3F2, PPFIA2, PPM1H, PPP1R16B, PPP2CA, PPP2R5A, PREX1, PRKCB, PRKG1, PRR23E, PSKH2, PSMB1, PTER, PTPRC, PTPRG, PTPRK, PTPRS, PTPRZ1, PWWP3B, QKI, RBFOX2, RDH14, RFX2, RFX4, RGMA, RGS8, RIMBP2, RND2, RNF130, ROR1, RTEL1, SATB2, SBK1, SC5D, SCN5A, SDC1, SDK2, SEC31B, SEL1L2, SEMA3C, SEMA3E, SERPINB2, SGCD, SGSM2, SH2D4A, SH2D6, SHISA7, SHOX2, SLAMF8, SLC2A12, SLC45A3, SLC5A12, SLCO1B1, SLIT2, SLIT3, SMAD6, SMARCA2, SMIM23, SOX1, SOX13, SPAG16, SPECC1, SPRYD4, ST8SIA1, STARD9, STEAP4, SUGCT, SYNGAP1, SYT1, TBC1D32, TBC1D9, TBC1D9B, TBX15, TENM2, TENM4, TENT5A, TFAP2B, THSD7B, TK2, TLCD3B, TM4SF1, TMEM132B, TMEM132D, TMEM161B, TMEM229A, TMEM63C, TRIM27, TRNP1, TSPAN14, TSPAN18, VAMP2, VAV3, VEPH1, VRTN, WDR7, WFDC2, WNT10B, WNT3A, WSCD2, WWOX, ZBBX, ZFP62, ZHX2, ZIC4, ZNF24, ZNF385D, ZNF580, ZNF710, ZPLD1

Column: 41467_2022_30924_MOESM6_ESM.xlsx-OC2-SYMBOL
Caption: transposase-accessible chromatin sequencing (ATAC-seq) of the intermediates according to their fluorescence dynamics (Supplementary Data 3–**4**)  Supplementary Data 4
Genes (253): A1CF, ABHD16B, ABTB3, ACKR2, ACLY, ACOT7, ACVR2A, ADGRL1, ADGRL3, ADRA2B, AGBL4, AHR, ANKRD50, ARHGAP26, ARRDC3, ASTN2, ASXL3, ATXN7L1, B3GAT2, B3GNT5, B4GALNT3, BCKDHB, BMP5, BOC, BRINP3, C14orf132, C7, CA10, CACHD1, CADM1, CALN1, CAMK2A, CAMLG, CCDC154, CCDC39, CCDC80, CCDC85C, CCSER2, CD244, CDH18, CDH23, CDH7, CHAC1, CHI3L1, CHSY3, CKAP4, CLDN2, CLIC1, CNEP1R1, COL8A1, CRIM1, CRMP1, CSMD1, CXXC4, DACH1, DAPP1, DCBLD1, DIPK2A, DLG2, DLG5, DOCK2, DPP6, DYSF, ELP4, EMD, EML1, EPB41L3, EPC2, EPHA3, EPHB1, ERBB4, ERMN, ETV1, EYA4, FAT3, FGF13, FIGNL2, FLVCR1, FNIP2, FOXP2, GADD45G, GALNT13, GALNTL6, GFOD1, GIMAP5, GLI3, GPR137B, GREB1, GRHL3, GTF2A1, HAP1, HAS2, HHIP, HS3ST4, HS3ST5, IFNG, IGHMBP2, IGLL1, IMMP2L, IMPG2, ITGA6, ITGB1, KALRN, KCNC2, KCNC3, KCNH3, KCNH5, KIF1B, KIF2A, KLF4, KLHL1, KLHL14, KRR1, LRCH3, LRFN2, LRIG1, LRMDA, LRP12, LRRC3B, LRRC4B, LRRTM3, LSAMP, MACROD2, MAFB, MAN1A1, MARCHF4, MEX3C, MN1, MNDA, MOB3B, MTUS2, MUSK, MXI1, NAV3, NDST4, NDUFS6, NECTIN3, NEFL, NEFM, NEGR1, NID2, NOTCH3, NRG3, NSMCE2, NTRK2, NTS, NUDT12, OLFM1, OPCML, OR10D3, OTUB1, PARD3B, PARP12, PAX7, PBX1, PCDH19, PDCD6IP, PDSS1, PDZD2, PDZRN3, PGAP3, PITPNM3, PJA1, PLCL1, POU3F1, POU3F2, PPM1L, PPP2R3A, PPP2R3B, PRMT6, PRR16, PRR23E, PSMB7, PTCH1, PTPRM, PWWP2A, RAB25, RAG2, RALB, RAP1GAP2, RAX, RBBP6, RFTN2, RGMA, RGS17, RHPN2, ROPN1, RYBP, SACK1F, SACK1G, SALL3, SAMD3, SAMD5, SBK2, SCN7A, SEMA5B, SFRP1, SFRP2, SIM1, SLC10A2, SLC12A3, SLC44A5, SLC6A15, SLC8A1, SLCO2A1, SLX4IP, SMIM23, SND1, SNTB1, SORL1, SOX1, SOX5, SPATA18, SPMIP3, SRARP, SSR2, ST6GAL2, STAT6, STRIT1, STXBP6, SUDS3, TASL, TCF7L2, TCIM, TENM2, TEX47, TGFBR1, TGFBR3, THEM4, THSD4, THSD7B, THUMPD3, TJP2, TMEM132B, TMEM135, TMEM232, TMTC2, TRPC7, TRPM3, TSTD1, TUB, UNC79, VCAM1, VEGFA, VEPH1, VSTM2L, WFIKKN1, YAP1, ZDHHC2, ZFHX3, ZNF236, ZNF385B, ZNF804A
